Paper: PMC9162436 (part 1 of 2)
Source: Rummagene, which extracts columns of genes from supplementary tables. Genes are given as human symbols even where the study used another organism, and not in the table's order.

Column: CTM2-12-e845-s002.xlsx-Gene_Hubs-target_symbol
Caption: Supplement Material  Click here for additional data file
Genes (2260): WEE1, TPM3, ARHGEF18, MCU, THRAP3, ATP5F1A, POLR1A, TNFRSF1A, SMAD5, ULK1, DYRK2, RARB, SPI1, SMIM13, UNC13A, IRF2BP1, RAD23B, WDFY3, BPNT2, PIK3R1, STX17, MAP7, CEMIP, EXD3, CACUL1, MINK1, CTNNB1, IFNGR2, LRP1, RPLP2, ZCCHC2, ITCH, SDF2, CNOT8, ARHGAP21, HSPA14, CREBZF, SLC25A3, SLC12A2, SZT2, U2SURP, SLC6A8, TNS2, MIER2, PAICS, LRRK1, CYB561, SLC39A10, MON2, SMARCA1, CHMP2A, TUSC3, EPB41L2, SSU72, DNAH9, OGFOD1, TMEM138, AGPAT2, VKORC1, SRPRB, FRYL, RIN1, PPM1D, TBKBP1, PABPN1, STXBP1, NET1, SEPTIN9, TFPI, SMARCA5, MAT2A, RFK, BLTP2, ACKR3, DCP2, RAI1, GLE1, SLC15A4, SLIT2, ZKSCAN2, CYP51A1, RIDA, MYL12A, RBM14, HDGF, CNOT4, IGFBP7, REPIN1, LMNB1, LAMP1, SELENON, QKI, BAZ2A, DOCK6, COG8, TIMP2, MOV10, MUC1, AP5Z1, ARCN1, HMGA2, ZBTB47, TMEM64, DNAAF5, KLHL18, SLC35G2, LAMP2, KHNYN, ETV1, CYTH2, TMEM35B, TOGARAM2, EPHA4, TMX2, CDAN1, EFEMP1, BET1, TNFAIP3, ZNFX1, FLOT1, LMO4, PSKH1, VPS4A, RIF1, DAAM1, PID1, RPL18, ACOT8, EIF2AK2, FOXK1, OCRL, DCP1A, CUL3, GSTCD, GALNT1, DMRT2, PARP6, HSPH1, KIF5C, GNL1, TSLIG3A, SETD3, CHRNA10, RERE, PORCN, KCNH2, SP1, FGD4, FHL2, ADAMTS13, ASGR2, GAREM1, MICA, STK11, GPR107, CHST10, ECHDC1, INTS6, MTOR, NRBP1, XKR7, USP38, DDX56, FAM135A, MED14, NAT16, DMTF1, ARHGAP32, PPP1R12A, DUSP6, VSIR, PDZD8, ANKRD23, XRCC5, TTYH2, TAF7, ALDH6A1, LRRC1, RTL10, PTPRF, TEX261, UBE2O, H2AC11, PEDS1, MAZ, MRPL20, GNB1, ZCCHC3, OOEP, RNMT, ENTPD1, SERPINH1, FKBP11, SRCAP, BCL7A, POLR2D, PANK1, MAP1B, RAB15, EVL, SESN2, SMURF2, TRIP11, TMEM263, C1orf21, SEMA7A, GATAD2A, STARD7, HOXC11, RPP25, RAB11FIP3, PPM1K, SMDT1, NBR1, H2BC21, GSTP1, RPS29, SREBF2, MAP3K9, MDH1, TSC22D3, KPNB1, MRPS18C, CAMTA2, SENP2, TSC22D1, ABL2, KMT2D, DPP8, ATP5MC3, KLHL15, AK3, ZDHHC7, CCDC80, CDADC1, SLC25A42, KAZN, PPM1F, SPTBN5, ARIH1, REL, RCE1, SH3RF1, ZNF275, CPEB3, ADIPOR1, AP3D1, CACNB4, SLC25A22, COX5A, TRAP1, NAE1, PNISR, MYO19, P4HB, TMEM87B, ARHGAP1, ATP5MG, PSD, DNAJC13, RANGAP1, CCND2, GFER, SPRTN, TYK2, TXN2, ZMYM4, ASNS, DCAF8, PPP1R11, C11orf24, UGT2B4, MIEF1, SCOC, ARL3, COP1, ADGRB2, ASCC1, ENTPD7, MOB4, CC2D1B, CIRBP, ACSL3, RUBCN, UTP15, RBBP4, SFI1, STON1, DAGLB, DLL1, JPT1, EPC1, TBCC, YEATS2, MAST2, PPP2R1A, CDKN1A, IST1, SESN1, FAM43A, MRPS35, PPIF, IVNS1ABP, ANKHD1, MMP14, ORC4, CKB, SLC5A3, HTT, KPNA5, SLC10A7, BCL2, NAB1, THOP1, PRKRA, PSMD11, CCND3, TXLNA, TM7SF3, MAMSTR, PTCH1, MRPS25, SCAF4, FBXW7, PPIP5K2, CDK1, INSIG1, IRAK1, TCF7L2, PPP2R1B, GRN, HIGD1A, H1-4, P2RY11, PCYT1A, HBP1, RAB35, ZC3H11A, IL2RB, ZSWIM1, NR2F6, MANBAL, FGFR4, BAG6, RAD54L2, ADORA2B, PLXNA1, SEC24A, GRSF1, NOTCH2, INVS, SLC29A1, DNAJC5, SERPINB6, ENTPD4, C12orf76, SUMF2, PAG1, RRAGD, TTC39A, TCF20, TANGO6, POU2F2, ACLY, KRT18, ZFAND6, NAA30, RBM6, INPP5F, WDR6, ZBED1, EIF4G2, TICRR, KMT2B, SLC35F5, STAU1, TDP2, PDCD4, UBE3A, ISYNA1, SECISBP2L, DNAJC14, BCL2L2, ADAR, SFMBT2, COMMD1, H2AC4, PPM1L, SOCS5, CTCF, CDON, RSF1, RAB7A, XPO7, H2AC12, ENTR1, SMAD2, HMGCS1, EDA, HELLS, LRRC47, ANAPC13, ZNF512B, SEMA4C, SHISA5, CRAT, ANKRD28, ZNF106, HPS3, SLC7A1, CASP2, TRAPPC10, TOP2A, ATXN1L, REEP1, PEX5L, SARM1, CREBL2, CCSER1, UNG, TIMM10B, ROMO1, PIM1, ZNF267, TRAF3, MAPK1IP1L, RRM2B, ATG12, GUSB, HSPA8, RPL30, BRD2, REV3L, PLPBP, RIC8A, IPO8, TGIF2, NDUFS8, SUCLG1, COL25A1, HOXC8, TFAP2A, MATCAP2, PHKA1, CHEK1, EPCIP, ANKS6, CLU, TNRC6A, SGMS2, TNFSF9, ZEB1, MBD4, FURIN, VPS72, TBC1D20, SLC33A2, ZNF30, PNPLA6, SETD1B, DYRK1A, CHD3, LPAR1, DPAGT1, ENPP4, RNF38, NPTX2, MYT1L, DHX9, SFPQ, ZNF580, RNF138, SNX18, TULP4, SPARC, FARP2, PSME3, DPM3, HSPA1A, H2BC8, LDOC1, AMER1, KCTD20, ARHGAP12, SUZ12, NFIA, IARS1, UBL4A, COMT, NRAS, FASTKD4, LAMTOR4, TMED7, CDT1, GUCD1, AKAP11, NDUFAF3, PEX19, SRD5A3, NATD1, COPS7B, ATAD5, BSPRY, SPRY4, ARF1, MRPS12, TUBB4B, RACGAP1, TMUB1, DCAF10, RRBP1, ZNF620, EML5, GPATCH2, CCNG1, RAB9A, BUB3, LATS1, PTPN13, SPSB4, ALDOA, RAB5B, EPS15, C2orf42, RBM4B, CAMTA1, HCFC2, CPEB2, SLC20A2, OTUD3, EGR1, NACC2, ONECUT2, KPNA1, WDR89, TBPL1, GRAMD2B, COPS7A, ADAMTS5, GTPBP1, HIPK2, RASSF2, RPL14, PLIN5, TOX4, UFC1, ARL8B, NUCKS1, VPS25, DCBLD2, KBTBD2, MTMR3, TSC22D2, MAGED1, ZNF652, FGF2, ENAH, MNT, VCPIP1, ELOC, NLRP1, IL6ST, CDC42EP2, IGF1R, STRADB, TGFBRAP1, CCDC88C, NCLN, TOR1AIP2, NRDC, OSCAR, KMT2C, RABGEF1, SNRNP200, AKAP12, ZBTB39, CEMIP2, CDK6, CITED2, IKBKB, RBM5, PHF3, ACTG1, ATP6V1G1, EFTUD2, ATP5MC1, MSN, RBM12B, SIK1, PLEKHA1, SLC1A5, VCP, ZFR, MLXIP, DHX36, NEMF, SIPA1, ARHGAP4, PELI3, NFIC, SLC25A12, ZNF503, CPXM2, TBL1XR1, RSBN1, RTN4, PRRT2, M6PR, FAM89A, GGA3, SEC61A1, NRXN2, INPP5A, INO80D, ODAD3, PKNOX1, NCAPD2, OTUB1, CD63, PLRG1, KIF18B, GPR176, AVL9, MYH9, PERP, ATP8B2, LARP4, SLC71A1, PPIL1, ABI2, WASHC5, CASKIN1, PPP1CC, RNF213, MSANTD4, KLC1, GTSE1, SLC25A29, G3BP1, KMT2A, ARNT, BECN1, APPL2, TLN1, STK35, ARHGAP5, PDS5B, AUP1, EXT1, GNG12, MBP, RTL6, TRIM11, IPO7, SCLY, NUP58, KTN1, MYG1, NIPA2, RPL15, PRDM4, DNAJB4, SQLE, PGD, ZBTB38, FYRD1, PTOV1, NPLOC4, ATG14, RUNX1T1, BAZ2B, TPM2, CTTNBP2, B4GALT1, RS1, SNX8, FN1, RASA1, KCNK6, HNRNPU, PLSCR4, RFX3, ASGR1, APOL2, DDX46, ZC3H10, MTHFR, SMAD3, TNFAIP1, ARL2, CRAMP1, AHNAK2, SUGT1, NDUFA12, HAPSTR1, MAPK8, SH3BP4, LMF2, KRT33B, ARK2N, NPEPPS, SLC25A1, TLL1, EPAS1, AEBP2, KDM5B, CD180, ZBTB9, PHF23, AGK, TMEM109, KIFAP3, BST2, BTN3A3, PDIA4, GFRA1, PYCR2, WDSUB1, FAM120A, POLDIP3, LEPR, SRPRA, ISG20L2, STMN1, CPNE1, CCNF, KIF21A, TAX1BP3, PLEKHG3, XRN1, TNPO3, SLC39A9, PDIA6, ZFYVE1, MAVS, GATA6, MYBL1, NFKBIL1, GLYR1, TCP1, FDPS, CDK4, PGLYRP2, NOP9, IPPK, IAH1, BBC3, ZBTB34, NACA, ZDHHC8, BBX, SLC41A2, DENR, NPM1, CEP55, SLC18A2, FNDC3B, AGO3, IQGAP1, MTMR10, QSOX1, PLEC, NCOR2, LAPTM4A, DCAF7, RBM19, BRD3, UHMK1, DGCR2, ZNF621, ELOVL5, SOCS6, HINT1, UBR3, SNRNP48, SLC1A4, ZNF449, ITM2C, MMP2, UBQLN4, PDCD1, RMDN1, USP42, RNF168, EDARADD, STAT3, SPINT2, BZW1, GRB2, ATP2A2, ZNF687, BCL2L11, RNF111, SRSF2, LTBP3, SOD2, LANCL1, CXXC1, NUDCD3, LARP1, CNKSR3, UBE2H, TGFBR3, NUP210, MAN1A1, SRI, C11orf68, UBE2T, ZNF844, TTYH3, TBC1D9, FOCAD, KCNQ5, BDKRB2, SLC35G1, PRDM2, SPCS3, NCOA5, AGO4, EPG5, CRK, CIC, SGPP2, PAQR6, UCKL1, PPT1, TNFRSF12A, CBX5, PI4K2B, NAA40, ARFGEF2, MCFD2, CRIM1, LCP1, IGF2, RPS16, HLA-C, RAMAC, UBE4A, DAG1, CSNK2A1, CDIPT, DDAH1, TTLL5, STK38, SBNO1, GPR157, RPL23, XYLT2, DICER1, RBM26, TMED9, SLC44A2, WNT5A, GLP2R, MAPRE1, TMED10, HSP90AA1, RAB11A, SEC22C, SIRAL2, SOWAHC, CAND2, PPP2R5C, AURKB, TMUB2, GPR63, SLC29A2, RPS25, GNAT1, RAB12, RRP12, GNAL, HSPA9, UBE2W, ZDHHC12, CAMSAP1, SYNGAP1, CREBRF, ABL1, ERG28, CMTM4, TMEM59, SIDT2, ST3GAL1, FHIP2A, HAS2, PILRB, CCIN, OTUD4, TMEM115, SLC61A1, ACVR2B, RYK, BTAF1, CDC23, SMURF1, GDE1, CXCL14, WIPI2, SLC35C1, FBXO30, GPR27, COL4A2, FEN1, OTUD7B, RHBDD3, ACSS2, AMDHD2, ODC1, SOS2, MARCHF5, WBP1, NAV1, TMED2, CXCL5, AGO2, SLC38A7, GINS1, CCNE2, TRIM71, IRF2BPL, AP2S1, MYCBP2, ANKH, DIS3, UST, XRCC6, REXO1, USO1, MTF2, SMYD5, FBXO46, ARV1, NOP2, MICB, PTP4A1, H3C11, SREK1, CD164, BABAM2, NUP188, PROCR, TRIB1, FEM1B, LENG8, NT5DC3, AKT3, DHX15, IL11RA, VHL, DMAC2L, CDC37, CDS2, AHNAK, ADSS2, IER2, HERC1, KICS2, SLC35E1, C5orf24, PAK2, ERN1, CEP350, TTC3, ICMT, LSS, JOSD2, BPTF, SRSF5, SMAD7, TMC6, MTFR1L, POM121C, GIGYF1, PRKCSH, RNF149, NCKAP1, FKBP1A, HSPA4L, PRKCE, RBBP6, LSM11, TUBB2A, AGPAT1, GNAI3, ATP1B3, FBXO22, OAS3, AXIN2, SNCG, RECK, SLC9A2, PURA, STAG2, FEM1A, ZNF644, SEPTIN2, ASB1, GRPEL2, STRIP1, TRA2B, SORBS3, RPL3, SLC37A4, SF3B2, DENND4B, SFXN1, PBXIP1, DCAF17, PTPN3, TNIP2, RPS5, IGFBP5, PHC3, TMEM154, PPP6R3, TBCCD1, PAQR3, TNRC18, ACTR3B, DNM1, TCF3, TNFRSF10B, CA9, LY9, TMEM242, PDE3A, UBE2Z, RNF217, DDX6, MAP4K2, HNRNPA1, FERMT2, CALM2, ANKHD1-EIF4EBP3, ARL8A, MYLIP, CLEC2D, PER1, YWHAH, NUP50, APH1A, LURAP1L, CLDND1, GPBP1L1, LAMTOR1, GSK3B, USP22, PROSER1, DUS1L, NDUFC2, NIN, TNRC6C, BCL2L13, ZBTB14, SRGAP3, JUN, TSR1, KPNA4, CBR3, NPR3, CARD10, FUCA2, GNB2, RPRD2, ITGA2, JARID2, ERCC2, EPN1, PPRC1, STIM2, HK1, RYR3, FZD6, ZBTB33, LCOR, ATF6, NUP98, MIDEAS, SACS, CTDSPL, PCNX3, SERBP1, PSD4, KDELR2, PNRC2, CDC42SE2, SIAH1, MPZL1, AP2A1, EMP2, EPHX4, PREP, MTREX, FCF1, AUTS2, RAB3D, TSLIG3B, YKT6, SIPA1L3, TMEM164, IREB2, RPA2, DSE, IL11, RASA2, DNAJC9, ZBTB10, MYOF, RHBDF2, ATXN7L3B, RNPS1, HIBADH, TM9SF3, SYS1, DIAPH1, LPAR3, PODXL2, PGK1, TBC1D31, CTSL, SYNRG, KIF1B, ATP2B1, ZNF704, UBAC2, ZNF202, GATC, RGL4, PTGDR, POLR2E, CRKL, PRC1, DENND6A, H1-2, ZNF577, ABCF3, PHYHIP, NONO, RAB23, SCRIB, ATP13A3, AMMECR1L, RREB1, WNK1, KIF1A, SGK1, IPO9, RBMS1, PRKAR2A, PMPCA, CALM1, EPB41L4A, S1PR1, PHC2, BRD4, ZFHX4, NRARP, BLMH, HGF, YIPF3, SH2B1, BRI3, MLEC, GLI2, MAP4, ZFAT, RBPJ, RPS6KB1, PLAUR, LMAN2L, PRKCD, POLD3, CCR10, BCL2L12, DHX33, TMEM167B, CSE1L, SPPL3, RNF8, CCDC102B, CD2AP, ZNF181, NKX3-1, RRAS2, PLS3, FBXL20, FRS2, USP15, ATP6V1B2, ZNF800, ANKRD27, PAPPA, RAB11FIP2, AMIGO1, RPS14, TPRA1, SLC9A1, SF3A2, KHDC1, EEA1, EMD, SCAF8, GTF3C2, EIF4A2, ODF2L, KCNK1, DYNC1LI2, LUZP1, FASN, MYC, PPP1R15A, SYNJ1, TNK2, MEIS1, URB2, UBQLN2, HEYL, NUCB1, CUX1, SLC16A1, PREB, FGFR1, ARID1A, IFIH1, E2F3, PRTG, GOLT1B, TMEM161B, OLR1, POLR2H, POLR2L, PIM2, GPR180, MAPK1, TMEM200C, HACD3, MBD6, SMC3, TIMM13, TERF2IP, LRPAP1, CRY2, SCAMP3, AHR, CDC25B, TRAK1, CASK, PAFAH1B2, CCNT1, RASGEF1B, SESN3, CHCHD6, ZDHHC16, TBK1, CNOT6L, NDST1, CPEB4, ZNF768, SAMD8, C6orf47, SCAMP2, TPRG1, RAPH1, OGFOD3, RBM25, MKNK2, LUC7L3, NF1, RGS16, CLTC, PPP1R14C, NBPF1, HACL2, SRSF1, TMEM245, SALL1, SLC7A5, FLOT2, KIF23, PDE4DIP, CDV3, SRRM2, TET3, NPPC, CDC5L, GPAM, C1QBP, SUMO3, ANKMY1, ILF3, GTF2H1, TPRG1L, DNASE1L1, NAA25, ASNSD1, TOB2, SCARB1, CLCA1, PROX1, PDXP, EML4, MBD3, CARMIL1, TNRC6B, DAP3, UBE2M, PPTC7, SLC39A4, PLEK, TMEM123, KLF7, EPB41L4B, MCM8, SHOC2, HSPA5, GDI2, SKI, CRTC2, NUP160, ECHS1, PUF60, UTP25, ANKRD17, ASH1L, CPD, RIC1, INO80C, UBFD1, RUSF1, CSDE1, SLC30A7, ATL3, RASSF5, HYOU1, ANKRD36, TM9SF2, SH3GLB2, TTPAL, PTBP2, ASPNAT, JKAMP, SGCB, RBL1, RPS6, MED9, ADAM15, SUPT16H, UBE4B, FZD9, MMP1, BCL6, GGA2, ABHD2, GPR25, CHST5, BCAP29, NR6A1, GLMP, TP53INP1, TMEM134, GABARAPL1, TMEM203, VOPP1, USP53, YAP1, MTPN, LRRC59, INPP4A, SAMD10, TRIM35, KRIT1, FBXO21, SEPHS2, PLK1, ADRA2B, H2BC12, RMND5A, RNF216, TRAF5, NAP1L4, SPRED1, TIMM22, NFX1, MED20, ACSL4, COL6A1, IRF1, SLC19A2, EHMT1, SLC4A7, SSRP1, PELP1, ATF7, ZFHX3, VTCN1, COL1A2, GET4, SLC38A9, LRRC41, MAML1, ZYX, PCMT1, RBM4, RAB3IP, DEDD2, PGRMC2, FAT4, KIF1C, RNF114, HSPE1-MOB4, SPART, USP6NL, TMED8, MAPRE3, KIF13A, GOLIM4, YIPF4, ENTREP3, RAB1A, BCL11A, CBX6, ANKS1A, EPM2AIP1, KAT6A, SNRPB2, MAP3K7, MATR3, MCM7, FRMPD3, CNOT1, BRWD3, EDC3, FANCA, FAM168B, NLGN2, AGRN, MAPK6, TOB1, PLEKHG2, LYPLAL1, KDELR1, ZSWIM3, CISD1, TAOK1, AQR, CYB561A3, GAN, ADGRL1, AARS1, TXNIP, MTR, FTCD, ARPC1B, CYP26B1, NIPBL, NKAP, TM4SF1, SLCO3A1, IRX3, ZNRF3, PTBP3, PSAT1, ATOX1, EEF1D, HEATR6, CENPB, RARS1, ZNF91, ZNRF1, PABPC1, ADNP, DCAF1, UNC5B, PRKAB2, SMG7, PRDM1, DYRK3, NAP1L1, SNRK, VPS13A, CLCN5, H3C8, TSPAN3, GPSM1, NOL4L, PDE4D, RORA, NSD3, SYT4, TMEM41A, TTC17, CD48, KDR, SALL2, TCFL5, RPRD1B, C2orf68, SRM, IRS4, LEMD3, WDR43, GABPA, CAPZA2, SNX16, PLA2G15, BLCAP, PLEKHJ1, EIF4G1, DYNLL2, FBXL18, KBTBD6, UBE2Q1, FKBP2, HS3ST3B1, BCOR, YIPF6, LMBR1L, SEC16A, ARF3, YWHAQ, CCDC97, TTL, ARMH3, CHAMP1, HRK, GSE1, PIK3CB, CADM1, PSMA5, GFPT1, MAP2K1, INCENP, ASF1B, L2HGDH, FUT4, ETS1, RETREG2, ASXL1, USP31, SNX11, TMEM87A, EN2, ZFP1, SMO, FOSL2, BRCA2, POGLUT3, FRAT2, OGDH, DRD1, PHF20, AGFG1, ABCF2, SLC39A14, RPN2, STC1, DNAJC10, MGAT1, MESD, IRF2BP2, YRDC, TMEM127, SCAMP4, MTMR2, CSNK1E, FLCN, B4GALT5, ATP6V0E1, CDX2, CDK17, APP, MFSD12, ADAM9, ICE1, BCAT1, DVL3, IFRD2, CANX, MGAT4B, LTAP1, PMAIP1, VMA21, DDX21, SLC4A2, PPP4C, ZMAT3, MAF1, ARHGAP35, HAUS3, MIB1, AP2B1, RPL38, ABHD17B, NECTIN1, TMEM43, PRKAA2, LRRC27, NNT, ABCF1, ZNF391, KIF4A, TAF13, MYB, BTG2, ARHGDIA, PDHX, PLPP6, RNF144B, ABHD16A, PAGR1, SLC11A2, DSEL, ZNF585B, ELK4, ACOX1, PRDM13, PDP1, CDC42, TAF3, ELL, ACTR3, SELENOS, MTCL2, TBC1D13, OGFR, TVP23C, IER3IP1, SF3A3, DDB1, CLUH, ANKRD52, APBB2, CCDC59, CHP1, TRMT9B, TRIM25, ZSWIM9, NARF, EPHB4, TMF1, FOXO1, JADE2, MDH2, RAB1B, FDXR, GPRC5A, ANXA2, UBAP1, PHF10, TLK1, PHLPP2, SLC35E2B, CUL9, DHRS2, GALNT2, RGMB, RASSF8, ZBTB40, AKIRIN1, KLHDC3, THAP2, MED11, HSP90AB1, SLC10A3, NRP2, CYB5B, PRICKLE2, TOMM20, ZBTB6, ADAM11, RBM12, RNF187, NEGR1, INTS1, HSPG2, PTPN12, TOP1, GNAS, NUF2, E2F7, SPIRE2, ARMC12, ZBED5, PALM2AKAP2, CDC25A, SLC7A2, JPT2, ACVR1B, TBL3, FAM171A1, CERCAM, ESD, APLP2, SMARCA4, SIPA1L2, PEA15, USP14, PIAS2, SPC24, SOAT1, STK40, ARID5B, AKAP10, CBFB, CCNYL1, JUP, FAM91A1, PFKM, LRRC8B, RAB8B, TMEM258, SNRPB, CDK5R1, NR2C2, FAM181B, CCND1, MYD88, DECR1, CBX4, OGT, NDRG2, PLEKHA5, PIGS, WDR53, CD300A, DHRS13, TMEM181, NECTIN3, HOXA7, PABIR2, UBR4, CCNE1, ZNF711, RAB14, KEAP1, CAAP1, SELENOW, PARP16, SUSD4, XPNPEP3, CALR, H3C10, QTRT2, CACNA2D1, CAPG, NHSL3, FARSA, TMEM268, SLC39A1, PLA2G12A, SDC4, GTF2IRD1, FBXL19, TFAP4, ZNF510, SLC9A6, PUM2, LARP4B, SNTB2, ADORA3, C11orf58, RICTOR, RIMS3, CERS2, CDS1, KPNA3, SACK1B, FHIP1A, TRIL, MPDU1, ZNF277, FAM171B, UPF1, SLC22A6, B4GALNT3, TIMM50, MCRIP1, STT3A, ARFRP1, DDX3X, ERAL1, PPWD1, MPP2, ANLN, DYRK1B, SIK3, PWWP2B, INTS5, STARD13, U2AF2, FOXN3, ALDH3B1, METAP2, SLC39A3, IRS2, YTHDC1, BRF2, KANK1, IGFBP3, FRK, RAD51C, PRDX4, SINHCAF, H2AC25, UBE2D3, FASTK, NDEL1, SF1, IP6K1, CHUK, SOX11, ZIC5, PHF19, H2BC26, ZNF518B, CDC37L1, SLC2A3, DRC4, PINK1, RABL6, MKRN1, CLDN4, LZTS2, HSPA1B, KCNN4, GDPGP1, PRSS23, P3H2, DDOST, UBN2, PHACTR2, KCNC4, ZNF592, GARS1, N4BP1, RASEF, GOSR1, POLR1F, TENT4A, RPL7A, POLR3A, KLHL40, RNH1, SYAP1, LRRFIP2, FOXP4, MAFG, CFAP20DC, ACTR1A, LTB4R2, MAN2B1, GNS, PLCL2, PTTG1IP, ZNF367, PRSS21, CNIH1, HNRNPLL, DMPK, IL1R1, MCL1, PTPRJ, MKX, DPYSL5, PAFAH1B1, VAMP8, ZBTB18, ANKRD50, CBX2, RCAN3, TNFRSF21, DLC1, PCNA, ABR, ZDHHC18, ALDH2, LPGAT1, ANKFY1, BRAF, KMT2E, DHX8, PDLIM5, LIMD1, TFCP2, PPP4R2, CNIH4, POU2F1, AGO1, TBC1D24, KIF5B, EIF2B2, CHMP4B, CCDC83, INSR, HECTD4, NME3, UBE2V1, SYPL1, ALDH16A1, ADAMTS1, CCNL2, TMBIM6, OSBPL3, PKIA, MIDN, YIPF5, ZFP28, ENTPD6, CDK16, ANKRD9, CDC14A, DCUN1D1, ENHO, TUT4, IFNAR2, HPS4, NPHP4, PSMB1, ATXN7L3, ZNF236, SLC7A6, DHX30, VAPB, SLC16A9, PEG10, FBN1, CLCN3, PLEKHB2, ZNF33B, SQSTM1, LYPLA2, ROCK2, MARCKS, SFT2D3, ABCC10, PRPF8, DOCK11, USP25, CHRNA5, MAP2K3, TARBP2, ZNF43, GCC2, H2AC18, GTF2H3, PPP1R15B, FBXO38, PTGR3, ADGRE5, CALM3, ZNF622, TAOK2, MYO5A, RALGAPB, IFT172, CUL2, HUWE1, PIP4P2, BACH1, RANBP6, MARS1, TMEM167A, CSNK1D, BIRC5, TLE4, CHAC1, AMOT, TMEM101, PLXNB2, MDM2, PI4KB, ANKRD13D, HNRNPA1L2, MRPL1, NEFL, SAT1, YTHDF1, LIX1L, RELT, SPATA2, CYLD, PUM1, PPM1A, SOCS2, INPP5E, ZNF282, WDR13, PHLDA3, RPS6KA3, IPO13, APBB1, SEH1L, SURF4, REST, XPO1, CHPT1, GPATCH8, PTGS2, ACP2, FBRS, MIGA1, NOB1, CALU, ARHGAP30, HNRNPDL, CERT1, PYM1, NSMF, FAM229B, ALKBH5, PSMD1, ZNF691, ATP6V0B, ARFGEF3, USP48, ZNF75D, VGLL4, SYMPK, AREL1, MFN2, UBE3C, CCNT2, ZNF326, PLOD2, SMPD1, NCOA4, SACK1G, VAV2, TEX264, SLC25A39, SESTD1, RAVER1, PPFIBP1, BNIP2, PRDX3, GBF1, PIGT, DLD, ACVR2A, LOXL4, SH3D19, ENDOV, ZNF264, PRRC2B, ARL1, HOXA3, ZNRF2, CHD4, ZNHIT6, NTMT1, BOLA3, GEMIN4, HS3ST5, PIDD1, H2AC14, MIA3, MAFK, LITAF, AKR1B10, NAPG, C1orf226, PLAA, FBXO3, SPRY1, B3GNT2, CARM1, VEGFA, TUBB, PLD3, SPEN, MAN2C1, ZNF224, PRRC1, CDCA4, ARRDC4, NDUFAF4, CLIP4, PLEKHM2, CAMSAP2, AMOTL1, TPCN1, CD274, LRIG2, CYSTM1, SEPTIN5, DCTN5, H2AZ2, SMAP1, NUFIP2, PRR3, MCM3AP, DNAJA1, MARCHF6, PPIL4, IFI30, CELF1, MTMR4, ZNF284, ATG9A, PRRC2C, IPO5, SF3B3, ID4, ZNF460, FRRS1L, GLCE, GSR, BAZ1B, ZNF567, LRFN4, SREBF1, ZNF346, DESI1, MAP3K21, ACTR2, LAMC1, ALS2CL, MRPS23, CHIC1, PLAG1, CLASRP, CLNS1A, AURKAIP1, PCGF3, ADSL, SLC38A4, CBS, PIP4K2C, AP4B1, FITM1, SOBP, SLC12A4, HIF1A, CENPT, HMGN4, TMEM100, POLDIP2, COL12A1, SLC39A6, PGM2L1, TMEM185A, CD151, HNRNPA2B1, PIF1, PGAP6, GSG1, ICOSLG, CCDC127, PPP6C, PIP4P1, YIPF2, SZRD1, CLASP1, PIAS1, HEATR5A, C1orf198, TMEM121, SKIL, COL5A3, MSL1, PIK3R2, PACC1, EFNB2, OSBPL7, BAG4, RPLP1, PLPP3, MTF1, AKAP9, KIF5A, LCORL, FNDC3A, ZNF678, C3orf38, HSP90B1, TMTC3, DNAJB11, ATXN7, SON, MXD3, SCML2, PKM, PTPA, AZIN1, HOXA10, ATP1B1, ACTB, CIDEB, SPTBN1, DLGAP3, MED1, KCTD12, WNK3, SPATS2, NSD1, PTGES3, EIF3K, EIF1AX, UBE2I, CLSPN, NSF, HYCC2, TNC, ZBTB43, JAK1, CA8, NAPEPLD, PRKAA1, ABCE1, RPL19, TENT2, GTF2A1, UQCRH, NRDE2, ZNF780B, IGFBP4, ITPR1, TM7SF2, PKDCC, SOCS7, ZBTB16, ZBTB45, MBNL2, KDSR, PISD, LATS2, THAP7, SEMA4D, ZFP91, PEDS1-UBE2V1, INPP5B, LY6E, TMTC4, MGAT4A, VTA1, PRKDC, TMC8, MAP3K1, PLXNA2, TMEM250, HNRNPF, FYCO1, ABCC6, TNPO2, PTPRD, GUK1, PSMD7, DOC2A, CPSF7, MBNL1, CARS1, LRIG1, ZDHHC4, GATAD2B, TBC1D2B, PPIG, PRR13, SYNGR2
